Paper: PMC11821538
Gene lists read by software from the paper's tables and supplementary files (Rummagene). Names were converted to human gene symbols, whatever the organism studied; row order is not kept.

Column: 41588_2024_2058_MOESM1_ESM.xlsx-Table_S1f-hOnF_gene_signature
Genes (16): BOK, PMEPA1, RBMS1, CCND1, COL18A1, TUBB6, ANXA5, COL4A2, CNN2, TIMP2, COL4A1, KRT7, SAMD5, ANXA1, EFEMP1, FMNL2

Column: 41588_2024_2058_MOESM1_ESM.xlsx-Table_S1f-hStem_gene_signature
Genes (25): ASCL2, RBMX, CERS6, LGR5, DKC1, PTK7, SMOC2, TESC, CDK4, SLC12A2, RNF43, RCN1, SOX4, ATRX, SMARCC1, EPHB2, PHLDA1, SOX9, NAP1L1, CDCA7, QPRT, FERMT1, DPEP1, CFTR, RUBCNL

Column: 41588_2024_2058_MOESM1_ESM.xlsx-Table_S2a-name; 41588_2024_2058_MOESM1_ESM.xlsx-Table_S2b-name
Genes (451): XBP1, SREBF1, POU2F1, SPDEF, NFAT5, ESRRA, HES7, BATF3, NFATC4, GRHL2, RFX5, ZBTB18, MYCN, LHX5, KLF3, EN1, MZF1, TCF4, HOXA7, SOX13, LHX1, NFIB, HNF1B, HOXB8, RORA, MYBL1, NFYB, TBX19, ZIC1, TEAD4, NEUROD2, MAFA, HOXA4, PRRX2, HES5, SMAD5, TFEB, TBXT, NKX2-5, NR1H4, DMRT3, PAX3, GATA5, CUX2, HNF4G, NR1D1, SOX12, JUNB, NR1I3, ZBTB7A, FEV, E2F8, RARA, GATA3, ETV3, STAT3, PRDM1, ATF4, SMAD3, HOXA2, PITX2, ERF, MEF2B, TFAP2A, RXRB, FOXO6, TCF7, PITX3, GCM1, FOXA2, ELF5, FOXN3, MNT, ATF2, TFE3, TCF7L1, NFIC, PBX2, SP1, TP63, TBX6, SP8, EGR2, KLF9, MAF, HOXB4, MEF2A, BARX2, RFX7, TCF7L2, OVOL1, SP2, GFI1, MLX, ELF4, MAZ, KLF2, KLF6, ELF3, DRGX, TBP, TEAD2, MEIS2, CEBPE, ETS2, FOXC2, POU6F2, HOXD8, EGR1, REL, EVX1, HES6, GRHL1, SOX10, IRF2, TBX15, HOXA10, INSM1, GLIS1, ELF1, PAX9, HIC2, IRF5, LMX1B, CREB3L1, RUNX3, USF1, ZFP57, HESX1, E2F4, ZEB1, KLF13, TBX3, ATF6, TGIF1, IRF4, TWIST1, DMRTA2, STAT1, TFEC, PRRX1, HOXB2, ISX, FOXO3, HES2, MYC, SOX21, EN2, ESX1, ZKSCAN1, POU3F3, NR2F1, PBX1, KLF17, ONECUT3, CEBPB, FOXP3, ATOH7, CEBPA, FOXK1, FOXG1, NFATC3, PBX3, CDX1, PRDM4, LHX2, MIXL1, USF2, CUX1, BHLHE23, ZBTB12, NFIA, HOXD4, ZIC5, KLF10, FOXD2, CEBPD, ZBTB32, EGR3, LBX2, ELK1, HINFP, GMEB2, RBPJ, NR5A1, ELK4, ZBTB33, IRF8, HNF4A, POU2F2, SOX8, NFIL3, ETV1, PAX5, LHX6, NFKB2, KLF16, ZFP42, E2F1, YY2, MXI1, MEOX1, TBX20, HOXB7, FOXC1, PLAGL2, HOXA9, ETV5, RUNX1, PAX4, NFATC2, TBX2, HOXA6, LMX1A, TFCP2, TGIF2, E2F7, GSC, JUN, NR1I2, NEUROG2, NFE2, PPARG, CTCF, POU3F1, HLTF, NR3C2, CREB3L4, IRF1, CEBPG, RELA, E2F3, LIN54, NFATC1, GATA6, TBX4, ESRRB, NR4A1, HSF4, FOXF2, E2F6, YY1, CREM, THRB, TFAP2E, GATA4, HOXB5, NR6A1, PAX7, NR2C2, PKNOX2, HOXB3, HOXB9, HEY2, GSC2, NFKB1, HOXB6, NR2C1, MNX1, MAFK, CLOCK, NRF1, KLF15, SNAI2, NFIX, EMX1, HOXC13, TEAD1, GATA2, TCF3, IRF6, GATA1, ELK3, ONECUT1, NR1D2, MITF, MAX, ATF3, SREBF2, ETV6, PAX6, HOXA5, MAFF, ETS1, PLAG1, RORC, NHLH1, NR2F2, ERG, MGA, KLF5, MEIS3, HEY1, RREB1, TP73, ISL2, OTX1, NKX6-1, EHF, CREB1, MEIS1, NR4A2, TFDP1, SPI1, RORB, KLF11, SOX18, CENPB, LEF1, UNCX, ZBTB26, SOX15, CDX2, JDP2, ETV2, ARNT2, HOXB13, NFE2L1, REST, ONECUT2, RFX4, OSR2, THAP1, BHLHE40, TEAD3, VDR, ZBTB7C, NKX6-2, BCL6B, HIF1A, NEUROD1, NKX2-2, SRF, THAP11, HOXC9, SP4, FOXP1, SCRT2, TP53, RUNX2, BACH1, MSANTD3, ZIC3, RFX1, SIX1, RFX2, SOX4, FOXA1, HES1, EBF3, MTF1, SOX9, SP9, ESR1, HOXA13, GLIS3, BACH2, ASCL1, ELF2, FOXA3, ETV4, E2F2, DLX6, LHX9, PITX1, CTCFL, LBX1, MAFG, TBX21, HSF1, RELB, ESR2, SNAI3, PPARD, HOXA1, FOXO4, CREB3, MSX2, GBX2, SPIC, DBP, TEF, ZNF24, OVOL2, FOXH1, SPIB, TBR1, ATF7, NFYA, PROX1, IRF9, MYBL2, TCFL5, SP3, FOS, GBX1, FOSL1, SOX14, NR3C1, OLIG1, FOSL2, VEZF1, POU2F3, RAX, JUND, BATF, POU6F1, EBF1, EOMES, GABPA, NRL, SNAI1, MEF2D, SOX2, TFAP2B, ZBTB6, POU4F1, GLIS2, TFAP2C, TFAP4, ZKSCAN5, FOXD1, IRF7, ZSCAN29, POU4F3, RFX3, GLI2, FOXI1, MEOX2, BCL6, KLF4, MLXIPL, GLI3, TBX1, PDX1, IKZF1, MYB, ZBTB7B, SCRT1, HSF2, BHLHE41, MEF2C, IRF3, HMBOX1, MSX1, FOXK2, NFYC, ZBTB14, HLF, HNF1A, PKNOX1

Column: 41588_2024_2058_MOESM1_ESM.xlsx-Table_S3b-Unnamed_1; 41588_2024_2058_MOESM1_ESM.xlsx-Table_S3b-Unnamed_29
Genes (421): ATF2, BACH1, FOSL2, VEZF1, ZEB1, ELF2, TEF, FOXA3, ZFP57, ZBTB6, PDX1, HSF1, LHX1, RFX4, GBX2, HOXA7, POU3F1, HINFP, OVOL2, THAP1, HOXB6, SP9, TFAP2A, SP2, HOXA1, E2F2, HOXA10, ELK3, NFKB1, POU6F1, RFX1, SPIC, NEUROD2, MSX2, VDR, IRF3, RARA, MAFF, RFX3, FOXP2, LHX5, ZBTB14, E2F8, IRF8, ZKSCAN1, RBPJ, GLI3, E2F3, NR2C1, KLF10, EVX1, MITF, NFATC1, FOXI1, XBP1, NR3C2, ISL2, KLF11, NR1D1, GLIS3, NFIB, POU2F2, FOXA1, PAX9, RFX2, UNCX, SREBF1, EBF3, FOXH1, EN2, REL, HOXB4, TFE3, TBX1, MAFG, NR1I3, MAZ, NR1I2, HOXA5, ESRRA, MAFA, ELF3, NR2C2, NFATC4, E2F6, LHX6, GBX1, ESRRB, HSF2, PRRX2, ETS2, TGIF2, NFIA, CREB3L4, TEAD4, HOXB7, CEBPD, SOX13, ZBTB7C, NR4A1, MYBL2, RXRG, HOXD4, ETV4, JUND, SP8, FOS, CUX2, TFDP1, ERG, HOXD13, GATA6, GSC, NFIL3, ZBTB32, MEF2A, MNX1, IRF9, GLIS2, TP63, POU2F1, ZSCAN29, POU3F4, ELF4, PAX6, SNAI1, SOX12, E2F4, NR6A1, MEIS1, FOXO3, IRF7, MGA, ASCL1, FOXO4, MAFK, GLIS1, RXRB, ZBTB26, PROX1, ESR2, TBX3, HEY1, TCF7L1, SP4, HNF4A, NFIX, ERF, SOX14, KLF17, RELB, NR1H4, ESX1, HOXA4, GATA3, HMBOX1, FOXC2, GFI1, CREB3, SCRT1, GATA5, KLF13, ATF3, GCM1, HES1, MSX1, RFX7, EGR1, KLF15, RAX, MXI1, RUNX3, ELF1, CLOCK, SOX21, SMAD3, MYBL1, FOXK2, FEV, SP1, ZKSCAN5, THRB, LHX2, CREB1, TBX15, HOXD8, SNAI3, IRF1, HOXB3, MEF2C, PKNOX2, GMEB2, GATA4, NR1D2, POU6F2, NFYB, CDX2, ELF5, DMRTA2, NR2F1, ATF4, HOXC9, DLX6, TEAD2, MTF1, HOXB9, ARNT2, MEOX1, ETV5, RORA, BCL6, HES5, USF1, BACH2, TCF7L2, TFAP2C, GRHL1, TBX2, HES6, TFEB, LHX9, HIC2, SP3, FOXC1, IRF5, NR2F2, MAX, NR5A1, MEIS2, KLF9, ZBTB7A, CEBPG, ETV3, TFAP4, BHLHE40, HOXA2, CREB3L1, SRF, CREM, TP53, PPARG, SOX9, BATF3, TEAD3, HOXB5, BARX2, PITX1, KLF5, PBX2, YY1, FOXO6, LMX1B, RFX5, PLAG1, MLX, E2F7, MYB, CEBPA, TFEC, LBX2, ETS1, NFE2, CDX1, PAX7, STAT1, RUNX2, TBR1, PLAGL2, HOXB2, NKX2-2, NEUROD1, ISX, ZBTB18, EGR3, POU3F3, SOX4, ZNF24, EHF, HSF4, HOXA9, DBP, SOX15, NFIC, LIN54, TGIF1, MEIS3, THAP11, ZBTB33, TBX20, NFE2L1, BCL6B, TBP, NKX6-2, RORC, SOX18, PBX3, SPIB, PBX1, HNF1B, ZIC5, OLIG1, GABPA, POU4F1, ZBTB12, BHLHE23, ELK1, HLF, TCF7, CTCF, TBX4, IRF2, SCRT2, NFATC2, ATF7, MAF, HOXA6, NFAT5, PAX4, MEF2B, HOXC13, HLTF, RREB1, NRF1, NFATC3, SOX10, SNAI2, RELA, E2F1, LBX1, PITX2, ESR1, LEF1, HOXB8, TCF4, FOXD1, FOSL1, ONECUT1, MEF2D, MZF1, EOMES, TCF3, YY2, ZBTB7B, ETV1, CENPB, HES7, ONECUT3, FOXA2, FOXN3, NHLH1, SPDEF, OSR2, ONECUT2, BHLHE41, CTCFL, USF2, ATOH7, MYCN, EGR2, PKNOX1, MSANTD3, MNT, FOXG1, IRF6, PRRX1, NR4A2, TEAD1, KLF4, HNF4G, PRDM1, MYC, NR3C1, OTX1, HNF1A, MLXIPL, JDP2, ATF6, TBX6, FOXP3, FOXP1, INSM1, KLF2, RUNX1, TCFL5, CEBPB, REST, LMX1A, TP73, KLF16, HIF1A, NFYA, JUNB, NFKB2, KLF6, FOXK1, NFYC, STAT3, HES2, PPARD, SREBF2, RORB, OVOL1, JUN, CUX1, TFCP2, SMAD5, KLF3, SPI1, PAX5, HESX1, HEY2, GATA2, ELK4, IKZF1, ETV6, POU2F3, TFAP2E, PRDM4, FOXD2, NKX6-1, GRHL2

Column: 41588_2024_2058_MOESM1_ESM.xlsx-Table_S6-Gene
Genes (20): CAV1, AXIN2, COL4A1, SAMD5, EGR3, ANXA1, ASCL2, ANXA5, ATF3, KRT7, FOSL1, CCN2, LGR5, AXL, SMOC2, NOTUM, BOK, AREG, RNF43, SPP1

Column: 41588_2024_2058_MOESM4_ESM.xlsx-Figure_2h-Transcription_factor
Genes (5): TEAD4, MAFK, BATF3, BATF, TEAD3

Column: 41588_2024_2058_MOESM11_ESM.xlsx-Ext_Fig_8b-log2FC_FOLFIRI_vs_DMSO
Genes (7): BOK, SAMD5, PMEPA1, KRT7, ANXA1, COL4A1, ANXA5

Column: 41588_2024_2058_MOESM11_ESM.xlsx-Ext_Fig_8c-log2FC_FOLFIRI_vs_DMSO
Genes (6): ASCL2, RNF43, LGR5, AXIN2, SMOC2, NOTUM

Column: 41588_2024_2058_MOESM11_ESM.xlsx-Ext_Fig_8d-Unnamed_1
Genes (9): CCN2, SPP1, FOS, CAV1, AREG, EGR3, AXL, ATF3, FOSL1
